Paper: PMC10559580
Source: Rummagene, which extracts columns of genes from supplementary tables. Genes are given as human symbols even where the study used another organism, and not in the table's order.

Column: 12935_2023_Article_3040.nxml--Gene
Caption: The overview of the seven potential DE-CRGs with prognosis value was listed in Table **2**  Overview of the seven potential differentially expressed coagulation-related genes (DE-CRGs) with prognosis value of ovarian cancer (OV) [16–23]SERPINA10CD38ZBTB16ALG9ANO6CFIRUNX1
Genes (7): ZBTB16 SERPINA10 CD38 ANO6 RUNX1 CFI ALG9
